Paper: PMC7536649
Gene lists read by software from the paper's tables and supplementary files (Rummagene). Names were converted to human gene symbols, whatever the organism studied; row order is not kept.

Column: v1.xml-TABLE_I-Affected_gene
Genes (8): CHM, CNGB3, GUCY2D, MERTK, MT-ND4, RPE65, RPGR, RS1
